Paper: PMC10977793
Source: Rummagene, which extracts columns of genes from supplementary tables. Genes are given as human symbols even where the study used another organism, and not in the table's order.

Column: pone.0301005.s003.xlsx-12_h_post-CIDR-Unnamed_2
Genes (719): A4GALT ABAT ABCA10 ABCA9 ABCC1 ABCD4 ACAA2 ACACA ACAN ACBD7 ACO2 ACSL5 ADAM12 ADAMTS10 ADAMTS4 ADAMTS7 ADAMTS8 ADGRE1 ADIPOR2 ADK ADORA1 AGT AHNAK2 AK5 AKAP1 AKR1B1 ALDH1B1 ALDH1L1 ALDH1L2 ALOXE3 ALS2CL AMPH ANAPC10 ANGPTL4 ANKRD13B ANKRD33B ANKS3 ANTXR1 ANTXR2 ANXA5 ANXA9 APLN APMAP APOA1 ARHGDIB ARHGEF19 ARHGEF26 ASL ASPG ASPN ATCAY ATP12A ATP13A4 ATP6V0D2 ATRAID BARX2 BCAT1 BDH2 BFSP1 BICRA BMP3 BNIP3L BRIP1 BRPF3 BTG2 C1QL1 C1QL2 C1QTNF1 C1QTNF2 C1QTNF6 C2CD4B C4BPA CA2 CACNG4 CALCOCO2 CAMK1G CAPN6 CASZ1 CAVIN4 CBR3 CBX2 CC2D2A CCDC149 CCDC28B CCDC34 CCDC88A CCK CCN4 CCNB3 CCNL2 CCSER2 CD1D CD24 CD99 CDH2 CDH6 CDK15 CDK5 CDKN1C CEACAM1 CENPT CERS4 CGN CHRNA3 CHST15 CHST6 CISH CLCNKA CLDN10 CLDN4 CLEC10A CLIP4 CLUH CMSS1 CNDP1 CNGA1 CNNM2 CNTFR CNTNAP2 COBL COCH COL14A1 COL25A1 COL6A6 COLGALT2 COMP COQ8A CORO2A CPED1 CPNE5 CRABP2 CREM CRISPLD1 CRMP1 CRY1 CTSB CTSH CTSK CUX2 CYP24A1 CYP26A1 CYP2C18 CYP39A1 CYP4V2 DAPL1 DBN1 DBNDD1 DCLK1 DCUN1D3 DHDH DIPK1C DISC1 DKC1 DLL4 DMTN DNAJB6 DNAJC10 DNM3 DPEP1 DPP4 DPP7 DPYSL2 DPYSL5 DRAP1 DRP2 DSCAM DUS1L ECE1 ECI2 EDARADD EDNRA EDNRB EEF1A2 EFNA1 EFNA4 EGLN1 EGR1 EGR2 EGR3 EHMT2 EIF1 ELAC2 ELFN2 EMC8 ENPP2 ENPP4 ENTPD6 EPHA8 EPHB4 EPHX1 EPOR ERLIN1 ETV4 EYA1 F10 F2R FABP7 FADS6 FAM13A FAM167A FAM171B FAM180A FASTKD4 FAT1 FAT2 FAT4 FBN2 FBXL6 FBXO32 FDFT1 FDPS FGF12 FGF16 FGFRL1 FIBIN FIGN FMO2 FMO4 FNDC5 FRAS1 FREM2 FRMD1 FRMD3 FRMD5 FRRS1 FXYD4 FZD2 FZD5 G0S2 GABRB2 GABRG3 GADD45G GALK2 GALM GAREM1 GARIN1A GBA1 GDNF GEN1 GFAP GFPT2 GLB1L GLI1 GLT8D2 GNAI1 GPAT2 GPC2 GPHN GPLD1 GPNMB GPR137C GPR143 GPR83 GPT2 GRB7 GRIA3 GRIA4 GRIK5 GSTA4 GSTT4 GSX2 GUCY1B1 GXYLT2 GZMB HABP2 HACD2 HCRTR1 HDAC4 HDC HEYL HIGD1A HKDC1 HMGA2 HMGCR HMGXB4 HNF1B HOMER3 HP HPGD HRH3 HRK HSPA9 HTR4 HVCN1 ICAM1 IDI1 IFI27 IFI30 IFNGR1 IGDCC4 IGF1 IGLON5 IGSF9 IHO1 IL11 IL16 IL17RC IL1RAPL2 IL34 IL6R INPP5F INSIG1 IRF6 IRS4 IRX3 ISG15 ITSN1 JAKMIP2 JPH1 KANK1 KCNA2 KCND2 KCND3 KCNF1 KCNH4 KCNJ10 KCNJ6 KCNN1 KCNN2 KCNS2 KCNS3 KCTD19 KIAA0586 KIF13B KIF20B KIF3C KIT KLHDC4 KLHL24 KLHL25 KRT14 KRT83 KSR2 L3MBTL3 LAMB1 LARP6 LGI1 LGI3 LHFPL6 LIN9 LONRF3 LPAR3 LPIN1 LRRC15 LRRC17 LRRC20 LRRC4C LRRN3 LSAMP LSP1 LSS LUM MACC1 MACROH2A2 MAFB MAGI2 MALL MAMDC2 MANBA MAP2 MAP3K14 MAP4K4 MAP6 MAPK4 MATK MBNL2 MC4R MCCD1 MCHR1 MCOLN2 MDFIC MDGA2 MDK MEP1B METTL1 MEX3A MEX3B MFAP2 MFAP3L MFGE8 MGAT5B MGLL MGP MIEF1 MINAR1 MLLT3 MME MMP11 MMP13 MMP14 MMP3 MN1 MOCOS MOV10L1 MPND MS4A8 MSH2 MSMO1 MUSTN1 MVD MX1 MXRA8 MYBPH MYH7B MYL3 MYO1H MYOM1 MYZAP NAB2 NAT10 NCEH1 NECAP1 NELL2 NFASC NINL NIPAL2 NIPSNAP1 NKD1 NLGN4X NNAT NOP14 NOP2 NOS1 NPAS2 NPC1 NPHS1 NPM3 NPNT NPPC NR4A1 NREP NRG1 NRGN NTN1 NUPR1 OCA2 OLFML1 OMD OPRK1 OR51E1 OSBP OVOL2 P2RX4 P2RY6 PALMD PAMR1 PAPPA2 PARM1 PARP8 PAX8 PCDH9 PCOLCE2 PCYOX1 PCYOX1L PCYT1B PDGFD PDZK1 PENK PES1 PFKFB1 PGF PGM2L1 PHF1 PHYHIP PID1 PIM1 PIM3 PLA2G15 PLA2G4A PLB1 PLD3 PLEK PLEKHF1 PLK2 PLOD2 PLXDC1 PLXDC2 PMEL PMVK PNO1 POC1B PODXL2 POLR1F POLR3D POLR3H POU2AF3 PPARGC1A PRG3 PRICKLE1 PROM2 PROS1 PRR36 PRSS35 PSEN1 PSPC1 PSRC1 PTGR1 PTGS2 PTHLH PTK6 PTPN21 PTPRU PXDN PYROXD2 QRFPR R3HCC1 RAB13 RAB24 RAB26 RAB30 RAB3D RAD21L1 RAD54L RAP1GAP RAPSN RCC1L RDH10 RDH16 REG4 RENBP RETSAT REV1 RFTN2 RGL3 RGS14 RGS20 RGS4 RGS7BP RHOBTB1 RHOU RHPN2 RNASEH2A RND3 RNF144A RNF186 RNF207 RNFT2 RPP25 RPS6KA2 RRP1 RRP12 RUNX2 SALL2 SAMD12 SARDH SAT2 SBK1 SCARA5 SCG2 SCN1A SCN2A SCN2B SCPEP1 SCUBE2 SDC4 SEC11C SELENBP1 SEPTIN5 SERPINA11 SERPINB13 SETD7 SFTA2 SGCA SGSH SH3BGRL SH3D19 SHC3 SHISA2 SHISA3 SIDT1 SIRAL2 SKP2 SLC16A1 SLC16A11 SLC22A16 SLC22A5 SLC23A1 SLC25A15 SLC25A48 SLC26A7 SLC28A1 SLC29A4 SLC2A1 SLC38A4 SLC39A14 SLC40A1 SLC45A2 SLC45A4 SLC4A11 SLC5A1 SLC66A1 SLC6A15 SLC8A3 SLCO4A1 SLIT2 SMIM10 SMPDL3B SMPX SMURF1 SNAI1 SNAP91 SNED1 SNN SOBP SOCS1 SOD2 SOWAHB SOX4 SPDYC SPINK7 SPOCK1 SPRY2 SPTBN4 SRC SRGAP3 SRSF5 ST6GAL2 ST8SIA5 STAG3 STEAP3 STMN1 STXBP1 SUSD4 SV2B SYBU SYNJ1 SYNRG SYT1 SYT3 TANC2 TBC1D16 TBC1D2B TCAF1 TCAF2 TEAD2 TENM1 TENT5C TET1 TFEB TFR2 TGFBRAP1 THADA TINAGL1 TMBIM4 TMEFF1 TMEM100 TMEM114 TMEM132A TMEM140 TMEM39A TMOD1 TNFAIP2 TNFRSF25 TNMD TOB1 TOB2 TOMM40 TPP1 TPSB2 TRABD2B TRERF1 TRHDE TRIL TRO TSLP TSNAX TSPAN11 TSPAN6 TSSC4 TTC21B TTC27 TTLL10 TTLL6 TTYH3 TUBB2B TUBB3 UACA UAP1L1 UHRF2 UNC5B UNC5CL UPK1A UROC1 USH1C UTP18 UXS1 VANGL2 VASH2 VAV1 VDR VSTM5 VWA2 WDR86 WIF1 WNK2 WNT11 WNT4 WNT5B WNT6 WT1 YARS1 YDJC YPEL1 YPEL4 ZBED3 ZBED8 ZBTB12 ZC3H12A ZC4H2 ZFP30 ZFPM2 ZNF214 ZNF26 ZNF286A ZNF37A ZNF462 ZNF470 ZNF484 ZSWIM5

Column: pone.0301005.s003.xlsx-24_h_post-CIDR-Unnamed_2
Genes (240): ACAN ACP5 ADAMTS12 AGT AHNAK2 AMPH ANGPTL4 ANKRD13B ANTXR1 ANXA9 APLN APOA1 AQP11 AQP12B ARHGEF26 ASIP ATP6V0D2 ATRAID BARX2 BCAT1 BDH2 BMP3 C1QL2 C1QTNF1 C1QTNF2 C1QTNF6 C4A C4BPA CA2 CAMK1G CATSPER2 CC2D2A CCNL2 CD24 CDH6 CDK15 CDK5 CENPT CERS4 CHRM1 CHRNA3 CIDEA CLCNKA CNGA1 CNTFR CNTNAP2 COL6A6 COMP CPNE5 CRISPLD1 CRYAB CSPG5 CTSH CTSK CYGB CYP24A1 CYP26A1 CYP4V2 DBI DNER DPEP1 DPP7 DPYSL5 EDNRB EHMT2 ELOC EPHA8 EPHX1 ERLIN1 EYA1 FABP7 FAM180A FBXO32 FIBIN FIGN FMO2 FNDC5 FRAS1 FRMD3 FRMD5 G0S2 GABRB2 GADD45A GDNF GFPT2 GLB1L GLI1 GLT8D2 GPNMB GPR62 GPR84 GRIA4 GSX2 HCRTR1 HP HRH3 HSD11B2 HSD17B6 IGDCC4 IGF1 IGLON5 INSIG1 IRS4 ISM1 JCHAIN KCND2 KCNF1 KCNJ6 KCNN2 KCNS2 KSR2 LGI3 LMBRD1 LONRF3 LPAR3 LRFN2 LRRC4 LRRN3 MAFB MAML3 MANBA MCHR1 MDK MEX3B MFAP2 MFAP3L MFGE8 MINDY3 MMP11 MMP14 MOG MSMO1 MSMP MXRA8 MYBPH MYL6B MYO1H NNAT NOS1 NPPC NPY5R NREP NTM NUPR1 OCA2 OLFML1 OPRK1 PAMR1 PCDH9 PCOLCE2 PDGFD PFKFB1 PGF PHYHIP PID1 PIK3R2 PLD3 PLEKHO2 PLK2 PLOD2 PLPPR1 PMEL PODXL2 PPARGC1A PPP4R4 PRMT8 PRR36 PSPC1 PSRC1 PTGR3 PTHLH PYROXD2 QRFPR RABGGTB RBM23 RBM3 RENBP RGS20 RHOU RHPN2 RNF11 RNFT2 RPS29 SALL2 SAMD12 SBK1 SCARA5 SCN1A SCN2B SCPEP1 SCUBE2 SEC61G SERPINE2 SGCA SGSH SHBG SHISA3 SIRAL2 SLC35D3 SLC39A14 SLC45A4 SLC5A1 SLC6A15 SLC8A3 SOX4 SPATA6L SPRY2 SPTBN4 SRGAP3 SRSF2 SRSF5 ST6GAL2 SV2B SYN1 SYN3 SYT3 THRB THY1 TMBIM4 TMEM100 TMEM132B TMEM191C TMEM64 TMOD1 TNFAIP2 TOB1 TPP1 TSPAN11 UPB1 USH1C VEGFB VWCE WDR86 WNK2 WNT4 YPEL4 ZBED3 ZBTB12 ZC4H2 ZNF385A

Column: pone.0301005.s003.xlsx-12_h_post-oestrus-Unnamed_2
Genes (37): ADAMTS12 AGR2 AGR3 AGT ALOX15 ATP6V0A4 C9 CADM3 CCDC136 CHST4 CHST8 COL6A6 CRELD2 DNAJC3 EMB EPCAM FXYD3 FXYD4 GALNT3 GPRC5B KCNH6 KRT14 LAMA4 LIPH NHSL2 NPTXR NUCB2 OPCML PDZK1 PIPOX SEC11C SMOC1 STAT4 TENT5A TMEM130 TMEM213 TNFRSF18

Column: pone.0301005.s003.xlsx-48_h_post-oestrus-Unnamed_2
Genes (776): ABCA3 ABCC8 ABHD2 ACAN ACBD3 ACD ADAMTS1 ADAMTS3 ADAMTSL2 ADGRB2 ADGRD1 ADGRE1 ADGRF4 ADGRL2 ADHFE1 ADM AGR2 AGR3 AGT AGTR1 AKAP5 ALDH1L1 ALOX15 AMIGO1 ANGPT4 ANK2 ANKRD29 ANXA4 AOAH AOX1 APBA1 APBA2 APLN APLNR APOBEC2 AQP9 ARCN1 ARFGAP3 ARHGEF12 ARHGEF15 ARHGEF16 ARL1 ARL10 ARSB ARSK ART3 ASGR1 ATOX1 ATP10B ATP13A2 ATP1B1 ATP6V0A4 ATP6V1G2 ATXN1L B3GALNT1 BCL2L11 BLK BMPER BNIP3 BPNT2 C1GALT1C1 C1QTNF6 C1RL CA14 CAB39L CACNA2D1 CADPS2 CALCOCO1 CALR CAMTA1 CASS4 CCDC154 CCDC80 CCDC9 CCL22 CCL24 CCL5 CCND3 CCR1 CD14 CD27 CD320 CD37 CD3E CD52 CD68 CD86 CDC42EP5 CDC50A CDC50B CDH17 CDH2 CDK15 CDK2AP2 CDKN2B CERS1 CES1 CFB CFTR CGREF1 CHAD CHODL CHP1 CHST1 CHST8 CINP CIRBP CISD2 CKAP4 CLDN10 CLDN22 CLEC10A CLEC3B CLTC CMPK1 CMTM3 CMTM7 CNIH3 COA8 COCH COL26A1 COL6A6 COL8A1 COLGALT2 COPB1 COPB2 COQ8A CORO6 COX7A2 CPAMD8 CPN1 CPXM1 CRELD1 CRELD2 CRY2 CRYGS CSF1R CSF2RB CSF3R CST7 CSTB CTDSP2 CTNNAL1 CTPS1 CTSF CTSV CTSW CXCL17 CXCR2 CYP27A1 CYP51A1 CYP7A1 CYTH4 DAPK1 DAPL1 DBI DBP DCP1B DHCR24 DIRAS3 DMBT1 DNAJC10 DNAJC3 DOCK5 DPM3 DPP3 DPYSL5 DSC3 DUSP2 DUSP26 DVL2 ECHDC3 EDIL3 EFNB3 EGR2 EGR3 EIF3M ELF5 ELOVL6 EMILIN3 EML6 ENTPD2 ENTPD5 ENTREP1 EPCAM EPHB6 EPHX1 EPHX2 ERLEC1 ETV4 EVC2 EXOC3L2 EZH1 F5 FABP7 FAH FAHD2A FAM107A FAM114A1 FAM177B FAM3B FAM3D FAM43A FAR2 FASN FAU FBN3 FBP1 FBP2 FCN1 FDPS FGD2 FGF11 FGF16 FIGN FKBP14 FKBP7 FLVCR2 FLYWCH1 FMO3 FMO4 FNDC1 FOLR3 FOSB FOSL1 FOXJ2 FOXL1 FOXO4 FOXP3 FUT2 FUT4 FUT6 FXYD2 FXYD3 FXYD4 FXYD6 GAL3ST1 GALE GALNT12 GALNT14 GALNT17 GALNT3 GALNT7 GAMT GBE1 GDAP1L1 GDF1 GDF6 GDPD2 GFAP GFPT1 GGCX GIMAP6 GIPC2 GK GLB1L GLB1L3 GLTP GMPPB GNAT1 GNG12 GOLGA3 GOLGA7B GOLM2 GOLT1A GOLT1B GORAB GP2 GPAT2 GPC3 GPD1 GPD2 GPLD1 GPR180 GPR83 GPRC5B GPX3 GRB7 GREB1 GREM1 GRHL1 GRM4 GRM8 GRP H1-10 HADH HAPLN1 HAS3 HBEGF HCN1 HDAC11 HEG1 HES2 HMGCR HMGCS1 HMOX1 HMOX2 HPCAL4 HRH2 HS3ST6 HSD11B1 HSD11B2 HSD17B12 HSD17B14 HSD17B6 HSP90B1 HYI IARS1 IDE IDH1 IDI1 IDO2 IGF1 IGFBP5 IGFBP6 IGSF10 IL10RA IL11 IL11RA IL1B IL1RN IL2RB IL2RG ILDR1 INSIG1 IRF2BP1 IRF2BP2 ISLR ISOC1 ITGAM JADE2 JAML JMJD4 JUNB KANK4 KCNA2 KCNB2 KCND2 KCND3 KCNE1 KCNF1 KCNH6 KCNH7 KCNJ1 KCNJ10 KCNJ12 KCNJ16 KCNK4 KCNK6 KCNMB2 KCNS2 KCP KDELR2 KDELR3 KEL KGD4 KIAA1755 KLHDC8A KLHL38 KLK12 KNG1 KRT1 KRT23 KRT7 KRT83 LAPTM5 LBP LCMT1 LCP2 LGALS9 LINGO2 LINGO4 LMAN1 LMX1A LOX LOXL4 LPCAT4 LRG1 LRP3 LRP8 LRRC26 LRRTM3 LRTM1 LSP1 LSS LTBP4 LTF LY9 LYZ MACROD1 MAGT1 MAMDC2 MAN1B1 MAP3K14 MAP3K3 MAP7 MARCHF8 MAST2 MDK MEP1B MERTK METTL24 MFAP3L MFAP4 MFSD2A MGAT5B MGMT MGP MICAL3 MILR1 MLPH MME MMP7 MOGS MORC1 MPEG1 MSANTD1 MSMO1 MSRB2 MTMR14 MTURN MUC1 MUC5AC MUC5B MUSTN1 MVD MYBPH MYCBPAP MYH3 MYO15A MYO19 MYO1A MYOM3 MYOZ1 MYOZ3 MYRFL NAT14 NBEAL2 NDN NDP NDRG1 NDUFB1 NDUFB2 NEIL2 NEU1 NFASC NFATC2 NFYC NIBAN1 NIPA2 NKD2 NKIRAS1 NKX6-1 NME2 NNAT NODAL NOP53 NPPC NPY NPY1R NPY5R NRIP1 NSDHL NSMCE1 NTN3 NTNG1 NTS NUCB2 NUMBL NUP62CL NXNL2 OLFM1 OLFM4 OMD OPCML OPRK1 OSM OSR2 OSTN OTULINL OXTR P2RY10 P2RY14 P3H4 P4HA1 P4HTM PADI2 PALM PAPPA2 PASD1 PBXIP1 PCOLCE PCOLCE2 PDIA3 PDIA4 PDIA5 PDIA6 PDXK PDYN PEBP4 PERP PEX7 PFDN5 PGA5 PGC PGLYRP2 PGM5 PGP PGR PHLDA2 PI16 PI3 PIK3R2 PIPOX PKD2L1 PKDCC PKNOX2 PKP2 PLEKHA2 PLEKHA6 PLIN5 PLK5 PLOD2 PLS1 PLTP PLXDC1 PLXNB1 PNPLA3 PODN POF1B POGLUT3 POLN POLR1G POMC POMT1 PON2 PPIC PPP1R13B PPP1R18 PPP1R1B PRG4 PRKAR2B PROCA1 PROM2 PROS1 PRR15 PRRC1 PRRG3 PRRT1 PRRX1 PRXL2A PSMD10 PSPH PTGDS PTHLH PTPRN PVRIG PYCR1 QSOX1 RAB27B RAB7B RABAC1 RAPGEF4 RARRES1 RASGEF1A RASSF8 RASSF9 RBBP7 RDH11 RDH16 REG4 RETREG1 RFTN1 RGN RGS10 RGSL1 RHBDL2 RIN3 RNASE11 RNASE12 RND2 RNF112 RNF128 ROGDI RORA RORC RPL22 RPN2 RPP40 RTL9 RTN4RL1 RTN4RL2 RXFP1 S100A2 S100A5 S100G SAMSN1 SBSPON SC5D SCARA5 SCD SCG5 SCN4B SCUBE1 SDC2 SDR16C5 SDS SEC13 SEC14L3 SEC14L4 SEC22B SEC23A SEC24A SEC24D SEL1L3 SELE SELENBP1 SELENOS SELL SEMA3C SEMA6D SERF1A SERINC5 SERP1 SERPINB2 SERTM1 SFXN2 SH3RF3 SHBG SHISAL2A SHROOM1 SIGIRR SIRT3 SIX4 SLA SLAMF7 SLC12A2 SLC12A8 SLC16A11 SLC17A5 SLC17A9 SLC1A4 SLC23A1 SLC25A25 SLC25A28 SLC25A5 SLC2A10 SLC2A12 SLC2A3 SLC2A4 SLC34A2 SLC35D1 SLC38A5 SLC5A5 SLC5A8 SLC67A1 SLC6A12 SLC7A5 SLC7A8 SLCO2B1 SLPI SMCO3 SMIM14 SMPDL3B SOCS4 SOD2 SPCS3 SPOCK1 SPOCK2 SQLE SRGAP3 SRGN SRPRB SRRM4 SSBP3 SSR3 SSUH2 ST14 ST8SIA2 ST8SIA6 STRIP2 SUCNR1 SUSD1 SUSD2 SYBU SYNDIG1 SYT16 SYT9 TACR3 TADA3 TAFA3 TBC1D16 TBC1D8 TBC1D8B TCEA2 TCEA3 TEF TENT5A TFAP4 TFF1 TFRC TGIF2 TGM3 TH THRA TLE1 TM6SF2 TMED3 TMED6 TMED7 TMEM114 TMEM130 TMEM181 TMEM213 TMEM263 TMEM45A TMEM54 TMPRSS15 TMPRSS3 TMPRSS4 TNFRSF11B TNFRSF18 TNNT3 TNPO1 TPPP3 TRABD2B TREML2 TRIM47 TSLIG3A TSPAN13 TSPO TTC39B TTLL6 TWF1 TXNDC17 TXNIP UBR7 UGGT1 UGT1A6 UNC13D UNC5CL UNC93A USH1C USO1 VDR VGF VILL VIT VNN2 VSTM2L WAS WFDC2 WIPF3 WNK4 WNT6 WSCD2 WT1 XG XIRP1 YPEL1 ZBTB47 ZCWPW1 ZFHX3 ZFP36L2 ZFR2 ZMIZ2 ZMYND12 ZNF346 ZNF362 ZNF395 ZNF423 ZNF575 ZNF750 ZNF831 ZSCAN21 ZSWIM7
